Gene lists read by software from the paper's tables and supplementary files (Rummagene). Names were converted to human gene symbols, whatever the organism studied; row order is not kept.

Genes (12): CEBPA, DNMT3A, FLT3, IDH1, IDH2, KIT, KRAS, NPM1, NRAS, RUNX1, TET2, WT1
Column: AJH-93-1301-s001.docx-5-Gene_name
Caption: were treated, six (8.7%) completed treatment and 63 (91.3%) patients discontinued treatment (Supporting Information **Figure S1**)  Appendix S1: Supplementary Materials  Click here for additional data file

Paper: PMC6221102
